Paper: PMC11369174 (part 1 of 2)
Gene lists read by software from the paper's tables and supplementary files (Rummagene). Names were converted to human gene symbols, whatever the organism studied; row order is not kept.

Column: 44320_2024_55_MOESM3_ESM.xlsx-B_GenVar_Peptides-protein_gene
Genes (1906): BMPR2, TBATA, GLDC, ARHGEF10, TACO1, EPX, G6PD, ACTG1, KIF5A, ZIC2, TCIRG1, BCOR, MYH14, MMUT, MEF2A, AKAP9, RAD50, BMPR1B, KRT25, DMRT1, RIPK4, ZMYND11, CLRN1, CAPN3, MYLK, CHRNE, DNAH5, LBR, DHTKD1, ESPN, DMD, PTPN22, RNF216, ASPM, BMPR1A, LITAF, GLI2, ATF6, RARS1, SALL4, KCNC3, WT1, EXOSC3, TBXA2R, XRCC4, EBP, ARSB, RHBDF2, KMT2A, MPZ, PKLR, ACTC1, B9D1, RFX5, KIF5B, PRKAR1A, NSD1, TARDBP, CCDC50, MAOA, GLB1, NEB, MT-ATP6, ACTA1, C19orf12, CRNN, SLC26A3, PEX13, ZFP30, MAK, STING1, ZNF687, KIAA0753, TNNT3, MED12L, EVC, TPRKB, HUWE1, PUS3, DISC1, SOX17, ARMC5, ACOX1, SPTAN1, EPB41L4A, ODAD3, TMEM216, MATR3, BCL11A, GUSB, KCNC1, TTK, RDH12, VARS2, IRS1, ATM, TTR, GOSR2, HEXA, ABCB6, CXCR4, RNF13, RSRC2, GRHL3, SYNGAP1, DCDC2, ELOVL4, MSH2, KCNJ11, INVS, HNRNPA1, TNFRSF13C, MYOZ2, SMARCC2, LIG4, RIT1, CHRNA4, TINF2, SECISBP2, KIF3C, MECP2, DHCR7, RPL35, CLCN7, WDR72, PALB2, LMOD3, ROBO3, MTMR14, MYO3A, IARS2, GATA4, NONO, BLOC1S3, TUBB3, PRPH, UBE2A, OR2J3, PLCE1, IKBKG, NEU1, SCN4A, SPG7, ITGA2B, VHL, RPE65, KCNJ2, SUMF1, KRT75, WDR6, THAP11, CNGB3, SYN3, GNAS, SIK1, TBXT, TGM1, COG6, PRDM6, CCDC88C, RAF1, VSX1, SQSTM1, EIF4G3, MRPS2, ORC1, TNFRSF13B, KRT5, RBBP8, NR2F2, KCNMA1, HARS2, UBIAD1, MLC1, MUSK, AHDC1, AGTR1, FAT1, NSMF, TSEN34, NIPA2, FRMPD4, EFHC1, PRKCQ, ALDOB, KISS1R, VARS1, CTNS, SLC35C1, MPDZ, KCNT1, LEF1, NCF2, TFAP2A, MED13, GHSR, MTUS1, NDE1, ERCC4, SH3BP2, HNRNPK, MPL, SLC25A46, FH, WDR35, SLC40A1, AMPD3, AKT1, PMPCA, ADAT3, NUP93, STAG2, USP9X, TBX18, GLIS3, FOXG1, ZNF335, STAT5B, RNASEH2B, SPRY2, SEPSECS, FAH, SPEG, UQCRB, CHN1, ARG1, CDH1, GNS, SGO1, EXOSC2, ITGB3, CPAP, AFG2A, COQ8A, IFNGR1, PHKA2, HIVEP1, MSX1, ENG, RTEL1, MAPK8IP1, ALS2, MYO7A, AK1, CRBN, PCCA, TNNI2, INPPL1, TP53, ZNF408, PYGL, REEP2, CBL, SLC5A7, TH, EPG5, MMAB, DONSON, GJB2, PGAP3, RPL5, DYRK1A, BTK, GRK1, PPOX, ALG6, SLC17A8, CACNA1D, PCSK9, SEPTIN9, SLC25A15, ALDH6A1, AP5Z1, NDUFS8, AKAP10, OPHN1, IL2RG, EBF3, GAN, LPIN2, RP1, MYH7, CIB2, FAM161A, MPC1, CEP83, DEAF1, CEP135, IRS2, CEBPA, CEP164, PRDM16, PITX2, KRT74, DUOX2, CNGB1, PIGO, MARVELD2, BRF1, ATP7B, KIF2A, KAT14, EMD, C1QBP, OFD1, FOXE1, PRX, MTFMT, KIAA0586, GFM2, TMEM165, ZFHX2, TBX5, CHD7, RRAS2, KANK2, ETV6, MFN2, DHX37, SLC2A5, NHERF1, FAM120AOS, APOB, GLI1, MYH9, DNAJC21, KCNJ5, MYL4, MMAA, HSPB1, FECH, JAG1, PIBF1, MAT1A, FANCE, AVPR2, BBS7, LRSAM1, PEX26, SYNJ1, SYNE1, PRCC, MED12, SLC22A12, SNAP25, INO80, RLIM, TGDS, UBQLN4, HGD, STOX1, RUNX2, EZH2, SLC19A3, IFIH1, FBXO7, SMN2, IRF6, IKZF1, PKD2, NDUFAF4, PAX3, NPHS1, DIAPH1, ACTL6B, WDPCP, MC4R, ERBB2, IFT27, GPT2, MYO18B, PIGC, ATOH7, ACSF3, XPC, RAI1, UROS, MAFA, PIK3CB, TBCE, EGLN1, NIPAL4, DYSF, MS4A2, KCNK4, NOL3, SIN3A, ARMS2, BICC1, NDUFAF3, NEBL, CD46, SOX3, SLCO2A1, SLC7A14, KAT6B, DMXL2, MYLK2, VRK1, MEFV, MEOX1, HES7, DGKE, WNK4, GCK, MTTP, KRT6A, CSNK1D, SNAP29, NPHS2, SEPTIN12, CYP27A1, ACVR1, SMO, CHD8, TWIST2, OPA1, PPP6C, TP63, NDUFAF2, GATAD1, KLF5, SLC12A5, SRCAP, GJB1, SMARCB1, AGPAT2, TTC7A, SLC34A3, HCN4, CACNA1H, RBM10, FANCA, LMNB2, RAG1, TRPM4, EIF2B4, FANCG, MOGS, BICD2, DNAJB6, PTCH1, RAPSN, SLC38A8, RNF6, ATAD3A, CCDC40, PURA, SIL1, GJB3, CBX2, WAS, MYOCD, PDGFRB, SPTLC1, MT-ATP8, KIF1C, SCN10A, NRAS, PGM3, SLC35A3, TRIOBP, CPOX, SMARCA2, BAG3, RANBP2, PRKCD, MAP3K1, SLC30A2, ACADS, FARS2, CFAP276, SRD5A3, GNB4, RRM2B, FLNB, PITPNM3, MRPL3, TCAP, TFG, DICER1, RP1L1, CLPB, HNF1B, CPS1, HOMER2, MACF1, DSP, XPA, YY1AP1, VPS37A, CHAMP1, AKT3, SEMA4A, LIPT2, SPTLC3, CLMP, SRPX, CLCN1, USH1G, RBM15, FRMD7, RAX2, SLC26A5, FMR1, ALK, COX15, ASXL1, TSC1, SMAD4, NUP107, RHEB, ALAS2, CLN6, UNC80, JPH2, MC1R, ALDH1A3, NOTCH1, SON, CDC6, HIVEP2, BRAT1, EYA1, SRPX2, HCN1, GABRB3, CYP2C19, CYBA, JAGN1, JUP, TAS2R38, GJA1, KCNJ18, OBSL1, HPCA, MBD5, POLE, SCN11A, DYRK1B, CDK5RAP2, ARX, TBC1D4, CCND2, MAD1L1, EP300, DCC, CLN8, RFT1, KDM6A, BBS2, SLC52A3, VCP, GATA1, PDE6B, HEXB, NDUFB11, ABCD1, COX20, ZFP36L1, CACNA1S, AMER1, DTNBP1, CLDN16, IQCB1, BRIP1, FLVCR1, MT-ND5, LHFPL5, SIX5, NEUROD2, KCNV2, ARSL, SLITRK6, FSHR, TAB2, PAK1, RP9, SLX4, CASR, SPART, NAXD, MKS1, PTS, TTC19, SLC12A3, AAAS, CNGA3, KAT6A, MAGEL2, TSC2, CC2D1A, THRB, POU4F3, PACS2, NOD2, DDHD2, MERTK, MYH7B, MEN1, MYBPC3, ALPK3, KCTD1, NR0B2, FAT4, ZNF423, OPLAH, EPHB2, SACK1H, CSNK2A1, PTH1R, UFSP2, YWHAZ, MPI, WRAP53, ZFHX3, HNRNPDL, PKP2, HTRA2, BRCA2, LHCGR, TYROBP, ASXL3, TRIM37, FLNA, NOTCH2, CFAP410, SERAC1, SLC35A1, KRT12, KCNA5, CTNND2, SLC18A2, EGR2, MMADHC, MT-ND4, AFF3, SLC67A1, CCDC170, ELF2, CHD1, PIEZO1, DEPDC5, CPLANE1, KCNJ1, AARS2, MMACHC, SLC4A1, GAA, PLN, TPM2, DIS3L2, HOXA13, ITSN1, HNF4A, SLC25A13, HBD, MLH3, SCN4B, RB1, SLC27A4, ELAC2, WARS2, PDE6C, FMN2, COPA, ALX3, TBR1, IMPDH1, NDUFB8, EIF2B2, SLC24A4, ATP8B1, RFXAP, SF3B2, MAP2K4, FXN, TEK, SLC2A1, AK2, HCCS, UBE3A, RP2, SGCD, NEXN, EDC3, GPRASP2, KCNE2, SBF2, GRIN1, GFI1, PCARE, TCOF1, RHOB, VAX1, DNAAF2, TTC1, NEK8, SLC13A5, CUL4B, ACAD9, MAPKBP1, CEP97, DNAAF4, CASQ1, BLTP1, EPS8, NUBPL, IFT38, MYL3, DPYD, RAD21, DARS1, MESP2, FZD6, CDC73, MITF, CTCF, GNA11, FGFR1, CNGA1, SMAD3, KIF1A, GRIP1, SOX9, PRPF3, NDUFB3, SOX18, MFSD8, MTHFR, FLT4, PHF6, CHD2, SLC29A3, KRT16, CRYGS, PARD3, CYP21A2, SATB2, PDE6A, IFT43, CUL7, GP9, CHMP4B, MVK, SC5D, LHX3, KLHL40, KCNQ3, NBAS, TNK2, SIX2, ASPA, TFAP2B, NANOS1, GMNN, VANGL2, KRAS, INCENP, CDK10, SCN2A, GJA5, TRAF7, GRIN2B, TBK1, LMX1B, MAF, PSEN2, BRDT, VCL, GORAB, RPS26, RBM48, CHRNA5, CA4, MIPEP, SETD2, ZNF469, SLC17A9, ABHD5, GIPC3, LRP2, MAP3K4, ZBTB42, DUSP6, DOK7, MYH6, PQBP1, MYD88, MYO9A, SCO2, HBG2, PNPO, KCNH2, SLC25A16, CDKN1B, TRPV4, MT-ND4L, DNAAF11, OTX2, MXI1, RAB28, MBTPS2, PCLO, HOXB1, ACKR1, ZNF365, FLG, SLC45A1, FOXP1, POU3F4, FTCD, GLA, ANK1, ANO5, SLC45A2, CC2D2A, TBX4, NKX2-6, PDGFRA, ERCC1, CARD11, KRT8, PRKD1, F13A1, DCTN1, PSEN1, ACSL4, LRP5, CTSA, EIF2AK4, HPRT1, TMEM43, ESCO2, LEMD2, SETD5, THOC2, NOBOX, MAP2K1, CD247, WRN, ZNF141, SLC19A2, AIRE, BUB1B, UNC45B, STRA6, RTN4R, SLC7A9, MCFD2, AXIN2, PRPH2, ASL, PKD1, KCNQ4, ITK, RET, MEF2C, TRAPPC11, ATP2C1, KCNA2, PAX1, TPCN2, SP110, CCDC39, SHANK3, SOS1, ULK2, GNPTAB, MYC, ACAT1, PIGN, SMARCAL1, ABL1, PROP1, MTO1, ANKRD1, HPS5, OTC, ATP2B3, DNAI2, SCNN1B, ERCC6, TWIST1, PRPF6, KDM5B, ZBTB16, REST, GUCA1A, DPY19L2, ROBO2, SGMS2, EIF4G1, MKRN3, CDT1, BBS4, KRIT1, SCN9A, NEUROD1, VPS13C, GALT, STX7, CDON, EIF2B3, AP4M1, ITPR1, EDEM3, KRT17, CHRND, KCNA4, FLCN, GLRA1, WAC, VAMP1, PITX3, SPRED1, RBM20, HTRA1, BCKDHA, CYP4V2, SCN8A, GRIN2A, TGIF1, TOE1, DNAAF1, SCN5A, DCAF6, PRDM8, SPTA1, IFT140, ZBTB20, PANK2, TGM5, POLK, POMT1, ZFYVE26, SETX, ACTN2, PRUNE1, RHD, PEX12, OPTN, KLF1, KANK1, PRDM12, KIF7, ADGRB3, CLCN5, EPB41L1, HOXD13, CFL2, NNT, MTRFR, CDAN1, STAT1, PCDH19, NTRK1, MPDU1, FOXN1, SMARCE1, SLC18A3, SRGAP1, TRPM7, KCNQ2, CEP152, MPV17, UNC13D, PER2, INA, VPS13B, EPAS1, ALX4, SIX3, RAB39B, WDR93, HMBS, WFS1, EVC2, CACNA1E, IRF2BPL, GATA2, GABRA1, NSMCE3, FANCF, NR2E3, NHLRC1, ALDH18A1, GAD1, ANO10, KIF21A, CHCHD2, PEX6, REPS1, DDR2, ASNS, MLLT1, CHEK2, ATL1, UBTF, MYOT, TJP2, DPF2, MTPAP, CRYAA, RYR1, PPARGC1B, ZFC3H1, PKHD1, ALG12, DNM1, MSH6, CYP1B1, PRICKLE1, PAX8, HSD3B2, NFKBIA, SF3B1, SLC26A4, DNAH9, SLC26A2, GLRX5, EGFR, NFE2L2, CPT2, PABPN1, NALCN, GMPPB, LRRK2, ELANE, HECW2, MICALL2, REV3L, HADHA, PAX4, SETBP1, ERCC5, PRKCG, SLTM, IL10RA, BCL11B, POP1, ZDHHC9, BLM, TRAF3IP2, GHRHR, MYF6, MTM1, RIN2, DDX11, STAT2, MORC2, LONP1, ADSL, CYP26B1, EHMT1, SCRIB, SLC25A20, RETREG1, ALMS1, HSD17B3, WWOX, CDH3, NEXMIF, CACNA1C, HSD3B7, GPIHBP1, TRPV3, KIT, NLRP1, UNC119, KCNT2, TBL1XR1, ATN1, NDUFA13, NEK1, ABCG8, ARID1A, KCNE1, WHR1, TBX22, KMT5B, PNKD, ZEB1, PIK3R1, ERBB4, DLC1, GFM1, GFAP, ZFPM2, BRAF, TNFAIP3, NF2, SGCA, SLC25A38, HCFC1, WEE2, TMEM237, PARS2, CIZ1, MAPK7, RPGRIP1, TRPA1, TGFBR2, TGFBR1, SLC2A10, FOXE3, WDR73, AR, PPP1R1B, PAX6, NDUFS2, SOX11, OPCML, MAGED2, AP4E1, DNAI1, ANK3, MEIS2, XPR1, COX10, FIG4, SAR1B, ABCA1, NDUFS4, PRKAG2, TERT, CAMK2A, WBP2, FEZF1, MIP, GFI1B, OTOF, ING1, DKC1, BAP1, DHX38, ATP13A2, GM2A, PDX1, PHOX2B, NFIA, GALNS, CCT7, CARD9, EIF2B5, TYR, ZNF711, SASH1, DRAM2, WDFY3, TBX2, KCNQ1, NPHP1, PAFAH1B1, POLR3A, PAX5, CACNB4, SPRY4, CRYBB2, APC, EPB41, H3-3B, GCH1, FA2H, RIPK1, SVIL, NPC1, SPATA7, CARD10, CACNA1G, ABCC9, DACT1, ARHGEF10L, JPH1, PIK3CG, MPLKIP, FIP1L1, EARS2, ARFGEF2, SLC30A10, PHKG2, MLYCD, BHLHA9, ZIC3, SLC6A1, SLC25A1, BRPF1, POLG2, TUBGCP6, STAMBP, MYO15A, RSPH1, ATG16L1, DARS2, CEP120, PUS1, UMPS, USH1C, GPR101, OCA2, LDLR, STXBP1, INTU, NEK9, CENPE, PKP1, TSEN54, PCNT, GREB1L, ABCA4, THRA, KCNA1, DNAJB11, PIGP, CDK12, SSTR5, ALAD, KRT14, DNMT3A, TMEM126B, GJA8, CACNA1F, TAF13, FLVCR2, GALE, AIFM1, RECQL4, CHD3, PLP1, ATP6V1B2, SLC37A4, LRTOMT, JAK3, LDHD, CHMP2B, PHEX, PLPBP, NR5A1, SNCB, ATP7A, MAPK8IP3, FHL1, PPP2R5D, KIF6, KNSTRN, STAR, NLGN4X, HELZ, SLC26A8, COQ2, SLC35A2, PER3, FBXW7, TYRP1, DPH1, CTNNA1, PRDM1, PSTPIP1, MYO5A, PIK3CD, NDUFAF5, NPAS2, FAM111A, GNE, MARK3, CASP10, MYORG, POLG, NKX2-5, SOX10, MYH3, TMEM240, POLR1G, ABRAXAS1, MAGI2, CENPF, KCNK9, KCND3, GTPBP3, TUBB, DYNC2H1, ARAF, ANKS6, STAT3, HEPACAM, PRDM5, AQP2, POMT2, LYST, MXRA8, SCNN1A, THAP1, SMC1A, ATRX, PIEZO2, TDP1, CYP17A1, RNF135, ATF7IP, ATP6V1B1, RPGR, PHOX2A, SMARCA4, ZIC1, SDHAF1, HNF1A, UBA5, UVSSA, GBA1, TRIP11, NLRP3, ABCA12, MECOM, ADGRV1, ABCC6, PNKP, VSX2, NRL, SNAPIN, SMCHD1, FANCI, SBDS, TRIM44, LZTR1, PRKN, TRMU, PTDSS1, PHACTR1, CACNA1A, ASAH1, ARR3, TRPS1, PLEKHG2, TUBA1A, JAK1, SNIP1, TMEM107, SDHB, BRCA1, CIC, KRT1, CDKN1C, PPM1D, MALT1, MINPP1, NAGS, NLRP12, COQ4, ESR1, PLEKHG5, CASQ2, DNM2, PTPN11, WDR62, KCNJ10, CSF1R, TMEM87B, PDHX, NTRK2, SURF1, SLC5A2, NOP10, SACS, RASA1, ARID1B, TMEM98, FOXI1, EYA4, AUTS2, CTNNB1, SHOX, GSC, DNAH11, RSPH4A, CA2, AHI1, CCM2, SUCLA2, GFPT1, ALPL, SYNE2, PCCB, CBS, TMIE, PHYH, RORA, PAX2, INAVA, NR3C1, SKI, TBX1, TNNI3, MLH1, UBN1, DCX, ALDH5A1, GRIK4, FOXF1, RFX6, SALL1, ZNF142, MT-ND3, CEP41, SLC24A5, LMNA, DPYSL2, SDR9C7, ZNF644, SLC4A11, HRAS, MTMR2, PGAP2, PIGW, TIMM50, MT-ND1, PAK3, DSC2, EPHB4, SOX2, CDK4, ALOX12B, PRNP, MED25, SPAST, BUB1, CSTB, BRWD3, LIMA1, CABP2, CFAP53, CHD4, NR0B1, CUL1, CDH23, KRT10, CASZ1, ARHGEF9, ASCL1, RPGRIP1L, HDAC4, HIKESHI, RPS6KA3, CEP57, FOXC1, UPF3B, REEP6, RAX, BARD1, CYBB, NIPBL, DLG3, P3H2, NMNAT1, MYZAP, MYL2, KCNQ5, CHCHD10, PEX1, ABCA3, STIL, SLC35D1, EGF, SLC30A7, TTLL5, CASK, HLCS, ERF, DTNA, UGT1A6, DYNC1H1, INSR, IQSEC2, DMBX1, TET2, KANSL1, ARL16, ANKRD11, AIPL1, XIRP1, DLX3, MCC, SOD1, ZNF513, AMPD1, USP45, CRTC3, MSL3, MED13L, NEUROG3, ZBTB24, STUB1, SCN3A, PRPS1, EPM2A, TBC1D24, UBE3B, SLC17A3, NDUFS6, BCL10, CLDN14, OPN1MW2, SGCB, KCNE3, PTEN, CSRP3, NUP133, GATA5, YARS2, DDX3X, TRPV6, SPECC1L, PRRT2, MYCN, AURKA, KRT2, MYH11, ACD, GRXCR1, KMT2C, KMT2D, STX1B, SRY, PMS2, SLC26A1, ASS1, STIM1, MTOR, TSFM, GIGYF2, AFF2, TCF4, HNRNPA2B1, BBS1, MRE11, MAP4K4, DES, ASH1L, IGF1R, OCRL, MYF5, ATP8A2, SOX5, ARID2, PDE4D, ANK2, SMAD6, NFKB2, PLCB1, ODAD1, BLK, SCN1A, ZFP57, ALG13, PRCD, FGD1, TPM3, KLF6, BFSP2, UBQLN2, TCF12, ABHD12, REEP1, LEMD3, KRT18, PIKFYVE, TBL1Y, FLNC, ADGRB2, RAD51, NEFL, CRYAB, PLA2G6, MYBPC1, RUBCN, STRADA, SPTB, MAST1, ACTN4, FOXRED1, B4GALT7, POLA1, SLC16A1, PNPLA6, RPL21, HERC1, DPM3, RAC3, PDZRN3, POLD1, ZAP70, LCA5, IL17RD, RAD54L, PINK1, TIRAP, RAG2, SET, PPP3CA, KDM2B, MCIDAS, AFG3L2, CLN3, TFR2, GCDH, B3GALT6, ALDOA, TPM1, ABCB4, CDC45, RARS2, BEST1, LDLRAP1, SHROOM4, CRX, ACVRL1, RYR2, KCND1, HSF4, EPHA2, RUNX1, LZTS1, UNC5C, ISCU, NAV3, PHYKPL, POLH, KCNK3, SH2D1A, FAN1, KMT2B, HPS4, FGD4, SUFU, MEGF10, ZBTB18, BRD4, TRPC6, SLC20A2, LATS2, SLC10A7, PLEC, DDC, ARL13B, MID2, FUS, POGZ, ADCY5, TWNK, POLR1C, FOXC2, GPHN, CHMP1A, SLC12A6, ORC6, MAP2K2, PRKCB, TP53RK, CREBBP, CLCN2, G6PC1, SMC3, HOXB6, AXIN1, TSHR, NKX2-1, MTSS2, NKX6-2, PROKR2, MT-ND6, ABCG2, SYN1, POU1F1, ABCC8, NGLY1, SRD5A2, FUZ, MSX2, TREX1, GUCY2D, FLT3, SZT2, GCM2, TNFRSF17, CLCNKB, PATL2, STAC2, NKX3-1, FAM222A, TMEM67, NF1, PMM2, KIF23, OSTM1, ADNP, TAF1, MAPT, KIF11, NACC1, MYO1A, LHX4, NCF1, POLR3B, KIF1B, CACNB2, ATR, GATA3, ZFP36L2, STK11, SLC5A1, NUP62, PAM16, ING3, TMEM47, HGSNAT, ISG15, RAD51B, GPR143, ACTN1, TNNT2, SNCA, DRC1, CARD14, IRF2BP2, ROM1, TICAM1, SLC5A5, KRT9, LDB3, SEMA7A, NUP88, TRIP4, PPP2R2B, MYH8, TNNC1, PDHA1, SLC17A5, GJC2, DSG2, YY1, JAK2, SRP72, INF2, RFXANK, GLIS2, CCDC22, TELO2, SNTA1, TIA1, SLITRK5, CRPPA, TULP1, RAD51C, TTN, PSMB8, ACADVL, AIP, SPTBN2, VWA3B, WDR37, PTHLH, BCAP31, ZBTB11, KCNH1, NR3C2, FBXO11, ALOXE3, SLC22A5, TBX6, POU6F2, SH2B3, SHOC2, NDUFAF7, WHRN, SOX4, MAFB, SLC12A1, INPP5E, DPP6, FZD4, CDKN2A, FOXL2, GYS2, HESX1, KDM5C, GTF2E2, ELP2, SLC16A2, USP8, ETFA, PDE3A, CYLD, MCPH1, GATA6, IGHMBP2, PPARG, NPHP4, PRSS56, MAX, HADHB, BPTF, PRICKLE2, VIM, IFT54, MAPK1, BFSP1, CFTR, CUX2, ECEL1, DNMT3B, AMOT, MNX1, KIFBP, CWF19L1, SPG11, KIF5C, PDZD7, SPOP, SEC24D, SCN3B, NR2F1, BSCL2, CELSR1, TYK2, MUTYH, LRP6, PIK3CA, TCHH, ANTXR1, GRM6, ACY1, TMLHE, GDAP1, ZEB2, DSTYK, L1CAM, SLC52A2, CAMK2B, SLC7A7, CDKL5, IRF8, PIAS1, BIN1, SYNE4, MCCC1, CILK1, CPT1A, JAKMIP1, PMP2, COLQ, MYH2, FOXP3, ISCA2, RERE, FANCM, AFF4, TSHZ3, VMA12, ANXA11, SCARB2, G6PC3, NBN, CEP290, TRIM32, DPYS, ZNF526, PRPF31, CTNNA3, MCM2, MAP3K7, EEF1A2, HAX1, SLC39A13, ADAR, PIK3R2, PLOD2, CRIPT, MYT1L, VANGL1, PAH, LARS2, PPP1R3A, CYP11A1, RAD51D, CYP7B1, MYPN, AGGF1, SSUH2, SCO1, ERMARD, HNRNPH2, USP19, FYB1, DHX9, PADI6, ANLN, ATP1A2, XRCC1, HOXD10, NCOR1, NPHP3, COA8, ZC4H2, TLK2, MCCC2, GLI3, ADD1

Column: 44320_2024_55_MOESM3_ESM.xlsx-E_library_prey_tdl_CRISPR-protein_gene
Genes (1903): TREX1, CCT7, MYH2, MEN1, SRPX2, BBS2, RAG2, NEU1, SLC30A7, VCP, ITSN1, KCNQ4, CELSR1, NBAS, SPTAN1, MT-ND5, OPTN, COX10, NAGS, CDK12, KIAA0586, SPTLC3, AR, GPHN, PHOX2A, PDX1, PPARG, DONSON, KCNE1, STRA6, ADNP, CYP21A2, MCIDAS, ALOXE3, GATA6, DDR2, CC2D1A, DPF2, PIK3R2, ANK2, P3H2, CRIPT, SRY, GLRX5, TTR, ADD1, POLH, ASS1, COX15, SLC2A5, VARS2, ING3, ABCC6, RPL35, GFI1, FOXC2, DNM1, USH1G, DNAAF11, FOXN1, RECQL4, GCM2, ELOVL4, AKT3, PIGC, MTM1, INCENP, TUBB3, G6PC3, KIFBP, CHMP4B, PAX2, RFT1, SLC35A2, TBC1D24, CNGA3, LEMD2, POMT2, MARVELD2, SUFU, STIL, PRPH2, KCNJ2, ALDH5A1, NEUROD1, HAX1, SPART, BLK, MTMR2, FAM120AOS, NIPAL4, AAAS, BLM, HESX1, TRPV6, STX7, ACAT1, CACNA1E, FBXO11, SLC22A5, DACT1, ARHGEF10L, MYH7, ANO5, TMEM237, TSFM, KCNQ2, CCND2, TIRAP, GCK, KCNA4, COQ8A, SMARCA2, FANCG, BRWD3, CHRND, DOK7, DNAAF1, SACS, SACK1H, DKC1, KCND1, DHCR7, SLC4A1, ZFYVE26, NDE1, SRD5A2, RP1L1, NR3C2, BCL11B, CEP41, SASH1, ABCA12, TBX5, MCM2, CDKN1C, L1CAM, USH1C, DPP6, CTCF, XPC, CACNB2, DNAI1, CFAP53, POP1, FLG, SCARB2, DEPDC5, CFL2, MEIS2, EDEM3, MORC2, KMT5B, HNRNPK, TUBB, ABRAXAS1, RERE, NR2F2, TINF2, CPLANE1, SPATA7, POU3F4, ATP7B, UNC45B, TMEM43, PIK3CA, ATF7IP, ARID2, MYO18B, MAP3K1, TNK2, GBA1, B3GALT6, ALPK3, GHSR, VWA3B, CCDC50, MFSD8, CSNK2A1, SPRY2, PIGN, IL17RD, FLVCR2, ATP8A2, KCNE2, SEPSECS, GATAD1, SLC30A10, MMAA, NR0B1, TNFRSF13C, IL2RG, PANK2, LCA5, NACC1, EXOSC2, HOXB6, TSHR, TGFBR1, C19orf12, ZBTB20, FEZF1, GJA5, BICC1, MYH8, TMIE, GLI1, KRT25, TRIOBP, BRCA2, MXI1, SDHAF1, BHLHA9, PRX, MTOR, IMPDH1, FRMD7, HBG2, ALPL, GUSB, ISCU, STAG2, PIGP, LYST, NDUFAF4, MLYCD, FMN2, EDC3, FBXW7, HSD3B2, HCFC1, GM2A, PLPBP, RFX6, HSD3B7, TWIST2, ANK3, GNE, KRT12, CLMP, NPC1, NFE2L2, DARS1, MAD1L1, PAM16, SYNE2, PIBF1, STRADA, ZNF141, ACTN4, GFPT1, ZBTB42, GFAP, ASPM, DNAJC21, RAB39B, ASPA, UNC5C, PCARE, TBX18, GLB1, TTLL5, CASK, CENPE, MYL4, SLC25A15, ZNF423, PAX4, RHBDF2, STXBP1, ASCL1, MPZ, TYK2, SYN3, NPHP3, ERCC6, FTCD, CYP11A1, CHCHD10, SCN1A, CYBB, KIF1A, CSF1R, SPG7, BTK, PRPS1, TIMM50, TRPM7, SLC2A10, STK11, SLC25A20, KCNJ10, COX20, FSHR, MT-ND4L, PNPLA6, CYP27A1, LDHD, CUX2, ABCA1, SHROOM4, MITF, GTPBP3, ARFGEF2, PLP1, PHF6, TUBGCP6, RBBP8, DLG3, ACY1, HADHB, POLE, OPA1, ARMC5, TSHZ3, PLEKHG5, SLC5A7, REPS1, PAFAH1B1, PGM3, NSD1, CHD2, SLC5A1, SLC26A8, PDZRN3, UBIAD1, ATAD3A, GUCY2D, ANKS6, NHERF1, SCN4B, G6PC1, EYA4, GNAS, ABL1, TYRP1, EMD, ELF2, ADAT3, MYO7A, MOGS, MYO15A, WFS1, CXCR4, ABCA4, VANGL2, KRT17, TRIP4, KCND3, CDH1, SMC1A, TNNI2, TCF4, CFAP410, KANK2, TMEM67, LRP6, COLQ, KIT, RSPH4A, SEC24D, RB1, KAT14, MYF5, ACSL4, ATRX, NMNAT1, CLN8, PDHX, FAT4, INF2, KCNE3, BUB1B, RP2, GDAP1, MT-ATP6, ALAD, FAM222A, ABCB4, STAR, TWNK, PDGFRA, PLEKHG2, JAK1, SF3B2, MYO1A, KANSL1, SLC12A5, PAX6, FBXO7, NGLY1, SLTM, MALT1, TSC2, DCAF6, BMPR2, TNFRSF13B, KRT5, GPIHBP1, TWIST1, RBM15, SMN2, BPTF, ARMS2, IFT43, VAX1, PEX6, TPCN2, ZBTB18, KIF2A, STAMBP, MTTP, OR2J3, PPP1R3A, CTNNA3, OFD1, TGM5, ADGRB3, SLC26A1, CUL7, ADSL, F13A1, SOX11, KCNQ3, MLC1, KRT14, MAST1, ALS2, RORA, RAD50, TBX2, ROBO3, EIF2AK4, MYO3A, GRIK4, PUS3, TTK, DPM3, ABCG2, WDR72, MCFD2, SLC25A38, CREBBP, ZEB1, BARD1, EVC, GJC2, CACNA1H, NEXMIF, AIRE, UBE3B, PGAP3, FANCF, ACTN1, INTU, OPLAH, ATG16L1, PTPN22, AFF4, MLH1, SCN4A, KIF7, ATP1A2, KAT6B, NAXD, DTNA, BRCA1, MAP3K7, MSH6, BRDT, TRIM44, CASP10, PMS2, CAMK2B, SCO1, SCN10A, CTNS, PCCA, DRAM2, MECOM, PIAS1, ACTL6B, STOX1, EFHC1, CHRNA4, ALDOA, RBM20, POLR3A, ALG6, ESCO2, CABP2, PPP6C, GHRHR, SIX3, NLGN4X, TNNT2, CPT1A, FLNA, LONP1, KCNK9, VMA12, TP63, PLEC, POLG2, FOXP1, UBE3A, HUWE1, SLC12A3, NKX3-1, MAP2K2, PKD2, DDX3X, SLC26A3, CHAMP1, RAF1, SLC22A12, GP9, NF1, FGD4, SGCA, CHMP1A, HLCS, GMPPB, CPOX, HOXD13, MAP2K1, ASXL3, MYC, KCNH1, SH2D1A, FA2H, GIPC3, CFTR, AMOT, CCDC39, KIAA0753, NLRP1, TERT, MRPS2, MESP2, LMOD3, SETBP1, SLC34A3, HNRNPA1, SNCA, TNFRSF17, MEFV, RTEL1, CASZ1, NOTCH2, SLC52A2, CYP1B1, SLC67A1, SGCB, AGGF1, EIF4G1, CLCN2, RAD51B, WRAP53, ALX3, BBS1, RAX2, KMT2D, WHR1, PRPF6, BICD2, CASR, MYT1L, KIF11, AHI1, SLC13A5, CSTB, SCN9A, MAFA, SNAPIN, ZNF526, ANK1, SLC35A1, TBK1, CEP290, MAFB, NPHP1, SIX5, PRUNE1, CHD7, ARL16, PHOX2B, CARD11, CACNA1G, RETREG1, SYNE4, FRMPD4, GALNS, SNTA1, SOX18, IQCB1, MKS1, PTPN11, MYH11, YY1, THRA, GCH1, MINPP1, PDZD7, ERMARD, LRP2, NF2, STING1, SLC7A14, WDR35, KRT1, GRXCR1, YARS2, ZNF408, SETD2, NEB, FOXE3, MED25, CIC, VARS1, MYCN, CYP17A1, WDR93, ISG15, KRT74, BBS7, POLR1G, INVS, ELP2, ZFP57, ITPR1, PIEZO1, KCNJ18, VAMP1, ALG13, CHD4, NRL, SBDS, AK1, AURKA, CHD8, CEP120, CPS1, EGLN1, PRDM1, SH2B3, DSTYK, GAD1, RSRC2, GJA8, KLF1, LHX3, JPH2, PRSS56, MAP2K4, CYP7B1, KCTD1, RNF135, BBS4, RAD51C, SPOP, C1QBP, MAK, SLC6A1, H3-3B, PMP2, CUL1, FAN1, MED12, MTSS2, BCKDHA, FANCE, MPDZ, TOE1, ASAH1, ISCA2, TTC7A, RPS6KA3, HOMER2, ZFP30, DNAI2, ENG, GLA, GATA5, COPA, KCNJ1, IKBKG, SHOC2, AGPAT2, ARR3, FARS2, PRCD, GOSR2, PRDM5, BAP1, SECISBP2, MBTPS2, VHL, LATS2, TBC1D4, HIVEP1, AMPD1, MYH14, RPGR, EBF3, PIK3CD, UBTF, GJB1, RFX5, SETD5, KCNV2, FGD1, POLA1, CACNA1F, MYL2, KRT75, RNF13, SLC17A5, DNAH11, SLC17A8, RIT1, ANTXR1, ZBTB24, TMEM107, CRYGS, BCL11A, NTRK2, ZNF513, ATP8B1, RAD51D, SMC3, RPL21, CLDN16, KRT18, MLH3, MYO9A, HTRA1, SPTB, GABRA1, MT-ND3, CEP152, DUOX2, KCNA5, PSEN2, BRD4, NOTCH1, ADAR, ATP2C1, ZNF687, HMBS, ERBB4, FUZ, LIPT2, TH, RIPK4, ACVRL1, DNAH5, RET, HEXB, NALCN, AKAP10, MVK, OPCML, KIF23, CAMK2A, SCN5A, SALL4, DNAJB11, AXIN2, YY1AP1, TMEM47, CDC73, G6PD, GNB4, RAPSN, PRKN, OTC, SHANK3, GAA, SCN3B, NOD2, ASNS, EHMT1, SLC45A2, RPE65, NTRK1, IL10RA, PAK1, COG6, ARSB, NR0B2, ODAD1, ZBTB16, DYSF, WARS2, FXN, MYD88, MYO5A, PDE4D, SLITRK6, SLC17A9, CHEK2, FOXC1, AGTR1, RPGRIP1, STUB1, VSX2, RARS1, SCN2A, DDC, TUBA1A, HBD, MT-ND4, NPHS1, GRIN2B, SLC10A7, FIP1L1, SOX5, RBM48, SLC38A8, WDR6, PURA, MC4R, NFIA, ATP13A2, CARD14, DPY19L2, TP53RK, OCA2, SPTLC1, DPYS, TCHH, IRF6, MSH2, DNAJB6, NONO, KCNA2, CACNA1C, TRMU, APC, CLN3, KDM2B, VPS37A, INPPL1, CSNK1D, XIRP1, CLCN5, HTRA2, SRGAP1, PNPO, PITX2, ODAD3, DCDC2, SPAST, ITGA2B, ZFC3H1, SLC45A1, SPTA1, ARHGEF10, SOX2, ACAD9, MAPKBP1, AFF2, AUTS2, TJP2, GYS2, FAH, OCRL, MYH9, SEMA4A, MT-ND6, PDHA1, ATP6V1B2, ARSL, CPT2, CARD10, SYNGAP1, LZTR1, SUMF1, SLC29A3, DMXL2, TPM2, UQCRB, WBP2, JAK2, GATA2, HNF1A, GATA4, SH3BP2, UNC13D, SLC25A13, FOXE1, SKI, CHRNE, AXIN1, XPR1, MTFMT, PATL2, GAN, AP4E1, ADGRV1, TRPV3, DLC1, CYP26B1, SMCHD1, IFT27, RAD54L, ALX4, KIF6, TRPV4, VSX1, MS4A2, MYLK2, GJA1, NBN, GABRB3, ACOX1, TAF1, SMARCE1, SMARCA4, PIGW, MAGED2, CASQ2, SP110, PRICKLE1, NR3C1, HELZ, STX1B, FLT3, ARHGEF9, USP9X, PRICKLE2, RAC3, PIK3CG, PMPCA, PPOX, MPV17, ATL1, INA, CC2D2A, ETV6, GPRASP2, ATF6, MYF6, LMX1B, TBL1XR1, SLC7A9, TBCE, PIK3CB, THAP11, PRKCD, CENPF, TPM3, NPHP4, ALAS2, GFM2, PRKAG2, MYORG, NFKB2, FUS, DYNC1H1, DYNC2H1, BMPR1B, SPRY4, KMT2C, REEP6, TNNC1, CLCN7, SMAD6, KMT2A, KRT9, SC5D, MAP3K4, GFI1B, WWOX, MT-ATP8, SETX, KLHL40, SCRIB, TELO2, PINK1, EIF2B4, EIF4G3, SGO1, THAP1, TFG, MAPK8IP1, GRIN1, PTEN, RFXANK, GORAB, ORC1, UBA5, CCDC22, ZIC1, ROBO2, SLCO2A1, HOXD10, STAT2, SOX9, MSL3, SURF1, DEAF1, IFT54, WDR62, RAB28, TLK2, HSPB1, PLOD2, ZNF711, TICAM1, MTRFR, TMEM87B, ARID1B, SLC39A13, PIGO, TIA1, TBXT, ZNF335, USP8, PDE3A, SLC19A3, SLC16A1, TDP1, ESR1, IFIH1, WDFY3, MAPK8IP3, ZFP36L2, KRT2, MKRN3, EIF2B5, COA8, HNF1B, HNRNPH2, FZD4, RAX, SOX3, MEF2A, AFG3L2, CA2, ARL13B, DNM2, TRIM37, LMNB2, ABCC8, INSR, CBX2, TBX6, TMEM165, MSX2, OSTM1, MACF1, CWF19L1, VPS13C, HERC1, KLF6, MAP4K4, LDB3, MYOZ2, FOXF1, CYP4V2, PTHLH, FMR1, KISS1R, ELANE, SOX10, JAGN1, ALG12, NDUFS2, MC1R, MNX1, PHKA2, NANOS1, MCC, ZC4H2, AQP2, FOXL2, HES7, SLC18A3, ZIC2, MIP, AKAP9, KRAS, SUCLA2, ADCY5, KIF21A, ASH1L, TRPM4, STAT5B, WAS, CNGB1, CA4, SLC37A4, DES, RRM2B, OPHN1, EP300, TGFBR2, SLC40A1, PSEN1, XRCC4, MAGI2, GALE, MATR3, GPR143, REEP1, ROM1, MTPAP, MPC1, BIN1, SMARCAL1, KAT6A, SLC7A7, MTHFR, PRRT2, PER2, SOD1, RLIM, FAM111A, THOC2, TMLHE, PRNP, NCF2, EPM2A, SQSTM1, HCN1, PACS2, CLN6, PAX5, SLC30A2, CBL, TRAF3IP2, TNFAIP3, PRKCB, FAT1, INPP5E, CCDC88C, CTNNA1, SHOX, UBE2A, SCN8A, GRIN2A, TARDBP, TMEM98, KCNK4, TEK, SLC5A2, CRNN, EIF2B3, ACADS, LHCGR, SLC35C1, NDUFAF5, BMPR1A, HPS5, ADGRB2, NIPA2, LITAF, PABPN1, NKX2-6, BLOC1S3, HGSNAT, KIF5B, AMPD3, MBD5, FANCA, NEUROG3, NEK8, SLC25A16, FZD6, B4GALT7, STAT1, CIB2, PGAP2, CEP83, LARS2, PEX13, CACNA1A, RAI1, CRYAA, ZIC3, SLC35D1, KRT10, KDM6A, GUCA1A, PRPF31, KDM5C, SET, KCNQ1, KCNJ5, CHD1, RNASEH2B, PER3, TAB2, RP9, ATR, SMAD4, MMACHC, DICER1, ACTA1, FLNB, ERBB2, PRDM6, CDK4, SRPX, NKX2-5, MYOCD, SLC12A1, FECH, AMER1, ACADVL, SF3B1, CDKL5, VRK1, DDHD2, ABHD12, MUTYH, NOL3, TULP1, IFT38, KCNT2, ASL, ERF, PKLR, RRAS2, NPHS2, PADI6, KCNT1, RDH12, CFAP276, DNAAF2, ANO10, GREB1L, CEP97, ELAC2, LEMD3, GNS, PCNT, PRKCG, JUP, PTCH1, NEK1, TAF13, USP19, MFN2, SIL1, DNAH9, ABHD5, ACKR1, POMT1, SATB2, IRF2BPL, PHYH, ATP6V1B1, EPB41L1, DSP, SNIP1, ANLN, ZNF469, ALK, MEF2C, KCNC1, CACNA1S, WEE2, NKX6-2, PLN, TRAF7, DYRK1B, MPDU1, ABCC9, NDUFB11, SLC5A5, SLX4, DDX11, HEPACAM, PDE6A, SZT2, SPEG, ANXA11, KANK1, ZFHX3, PRKD1, RNF6, DPYD, DISC1, UGT1A6, PKD1, ACD, DUSP6, SPG11, PPM1D, DMD, GNPTAB, PDE6B, TMEM240, UBQLN4, SLC2A1, SLC25A46, EVC2, CASQ1, FOXG1, PKP2, MYBPC3, ARX, ASXL1, MAPK1, GLI2, ZFP36L1, PDGFRB, GSC, PNKD, COQ2, WDR37, RPS26, MICALL2, HRAS, NFKBIA, FOXRED1, ANKRD1, PARD3, NDUFS4, PQBP1, SOX4, ZDHHC9, ANKRD11, CNGA1, EGFR, ERCC5, FLVCR1, PAH, SRP72, ZFHX2, BFSP2, DCC, POU4F3, WAC, ARAF, XRCC1, SCO2, DNMT3B, ZNF644, CEBPA, UPF3B, DRC1, ACVR1, PROKR2, TRPA1, NUP93, MAT1A, LHFPL5, KCNJ11, PPARGC1B, GNA11, MPLKIP, INO80, SLC26A5, SMAD3, ATOH7, SDHB, TFAP2B, CILK1, GFM1, EPHA2, IRS2, LMNA, SCNN1A, DPYSL2, CDK5RAP2, CDH23, PIK3R1, SLC12A6, NUP133, IQSEC2, PEX12, SPRED1, RAG1, CDT1, TRAPPC11, SNAP29, REST, CCDC40, CEP57, SNCB, KCNC3, ITK, LBR, HIVEP2, JAG1, TRIM32, ZEB2, NR5A1, GRIP1, NPAS2, LDLRAP1, BRIP1, NDUFAF2, KCNMA1, PITX3, MMADHC, KRT6A, NOP10, KRT8, AP4M1, DNAAF4, SLC27A4, UVSSA, NNT, MTUS1, RHOB, KRIT1, BAG3, MERTK, SMARCC2, PAX3, TFR2, IRS1, HPCA, ITGB3, HCCS, ING1, CSRP3, SIK1, LRP5, ERCC1, PARS2, BCOR, PUS1, PTH1R, PLCE1, PCSK9, UBQLN2, SIX2, TBX1, SLC4A11, DTNBP1, EPB41, CHD3, SRD5A3, NDUFB3, SYNJ1, CRX, KRT16, FIG4, EXOSC3, DMRT1, TGIF1, HNRNPA2B1, AIP, POLG, SERAC1, PRPH, EPB41L4A, CDON, UMPS, SIN3A, EIF2B2, USP45, ALOX12B, CEP135, FGFR1, UFSP2, RAD51, HSD17B3, PNKP, EGF, SMARCB1, FANCI, NOBOX, CTNNB1, HCN4, GJB3, MYOT, EPG5, SCN11A, TGDS, SON, KIF1C, APOB, GJB2, ATM, OTOF, TPM1, MRPL3, GPT2, HDAC4, KIF5C, STAC2, PROP1, GLDC, PPP1R1B, ETFA, INAVA, RYR2, KNSTRN, UNC80, AFF3, RHEB, CUL4B, GMNN, HGD, FLCN, NCF1, JAKMIP1, DHX9, CDC45, AVPR2, EGR2, PDE6C, CNGB3, MYZAP, MSX1, FLT4, EZH2, RP1, MYH3, ACTG1, EBP, TRPC6, BUB1, MCPH1, KIF5A, FLNC, SMO, RFXAP, PRDM16, PRCC, CCM2, KIF1B, TNNT3, AFG2A, TNNI3, MED13, WRN, NKX2-1, CCDC170, IRF8, BCL10, MYPN, DLX3, SALL1, JAK3, CLDN14, TRPS1, FAM161A, GPR101, CRPPA, NDUFS8, DNMT3A, DIAPH1, SLC24A4, CRBN, MYL3, UROS, CLCNKB, TBX4, SNAP25, MAPK7, HSF4, MPL, JPH1, SAR1B, MCCC1, CACNA1D, PALB2, BRAF, MRE11, CTSA, ALDH18A1, SSTR5, SLC24A5, CLRN1, PPP3CA, EARS2, PEX1, CHMP2B, HOXA13, RIPK1, SPTBN2, FANCM, LIG4, SLC25A1, CAPN3, RNF216, ACTN2, TBATA, PRDM8, SYNE1, POLD1, TCAP, ORC6, PIKFYVE, PHYKPL, PHACTR1, RANBP2, SLC35A3, MTO1, EPS8, FYB1, HNF4A, NEFL, MEOX1, DARS2, TTC19, ALDH1A3, ABCD1, MLLT1, MXRA8, BEST1, WT1, MAF, NEUROD2, NUP107, TGM1, CYBA, SLC20A2, ZBTB11, ACTC1, KCNQ5, KMT2B, POU6F2, DHTKD1, TMEM216, RUNX2, STAT3, BFSP1, PTDSS1, PLCB1, PHKG2, PRPF3, LZTS1, GALT, SPECC1L, CYP2C19, THRB, BSCL2, MYBPC1, HECW2, BRPF1, HARS2, ATP2B3, CRYAB, HEXA, MAX, GLI3, POLR1C, PRDM12, VIM, ABCB6, IGF1R, ERCC4, CLPB, PCDH19, NSMF, IFNGR1, SDR9C7, FHL1, VANGL1, DPH1, NLRP12, PPP2R5D, IGHMBP2, EPAS1, SLC16A2, TYR, ZNF142, FOXI1, NDUFB8, PRKAR1A, TAS2R38, HNRNPDL, KDM5B, TSEN34, B9D1, FH, PHEX, HOXB1, GIGYF2, TBL1Y, UNC119, CIZ1, AIPL1, SCN3A, KCNH2, HPS4, GLRA1, SGMS2, VCL, PTS, NR2E3, AIFM1, EPHB2, ATN1, GATA1, GRHL3, SOS1, CDK10, PIEZO2, CLCN1, GRK1, MMAB, BLTP1, NRAS, LPIN2, NDUFA13, MYH6, POGZ, NLRP3, PKP1, LIMA1, TMEM126B, HADHA, CD46, RPL5, PKHD1, RTN4R, NDUFAF3, ACSF3, EPHB4, PCCB, IRF2BP2, NSMCE3, ESPN, KCNK3, PMM2, CARD9, SEMA7A, ZMYND11, CDKN1B, TBR1, LRSAM1, TCOF1, PSTPIP1, RUBCN, MCCC2, TET2, NUBPL, TRIP11, SVIL, MYH7B, TPRKB, NIPBL, ARG1, MED12L, RHD, NEBL, ZFPM2, EYA1, CRYBB2, ALMS1, KCNA1, CHRNA5, ALDH6A1, YWHAZ, WNK4, RPGRIP1L, MPI, MMUT, MTMR14, DYRK1A, GRM6, SLC26A2, MAGEL2, GTF2E2, POLK, SLC52A3, GLIS3, PPP2R2B, LEF1, MUSK, TSEN54, GCDH, ARID1A, MAOA, FOXP3, PYGL, MED13L, IARS2, NDUFS6, PAX8, ATP7A, PCLO, AHDC1, TFAP2A, MID2, SLITRK5, RBM10, CEP164, EEF1A2, VPS13B, COQ4, NCOR1, REEP2, LRRK2, ZNF365, SYN1, OTX2, RUNX1, TP53, TBX22, DGKE, TSC1, SLC26A4, DCTN1, LDLR, KLF5, RARS2, MEGF10, IFT140, CPAP, DCX, AK2, REV3L, SCNN1B, ALDOB, CDAN1, ABCA3, SLC17A3, RSPH1, DHX38, SSUH2, CD247, ECEL1, DSC2, AKT1, SOX17, PITPNM3, CDH3, IKZF1, NR2F1, LHX4, WHRN, MYLK, MT-ND1, BRAT1, TYROBP, PLA2G6, CRTC3, NEK9, BCAP31, POU1F1, RASA1, HIKESHI, CACNB4, PRKCQ, CDC6, MECP2, OPN1MW2, SRCAP, KIF3C, CTNND2, DIS3L2, SLC18A2, ABCG8, CYLD, POLR3B, DHX37, RIN2, TCF12, CDKN2A, PSMB8, PAK3, SLC19A2, STIM1, RAD21, ULK2, TBXA2R, NUP88, TTC1, RYR1, LRTOMT, XPA, NAV3, GATA3, PEX26, ZAP70, NHLRC1, AP5Z1, NEXN, UBN1, SBF2, GLIS2, SGCD, WDR73, TTN, MAPT, NDUFAF7, NUP62, PAX1, CHN1, OBSL1, TACO1, DMBX1, HPRT1, DSG2, AARS2, MARK3, EPX, CHCHD2, MIPEP, BRF1, WDPCP, TCIRG1
